Source: Rummagene, which extracts columns of genes from supplementary tables. Genes are given as human symbols even where the study used another organism, and not in the table's order.

Genes (318): PLA2G12A, MGAT2, POF1B, PPP1R14B, HLA-DQA1, NPHP1, ASAH2, DENND2D, SLC46A3, MMP25, TCIRG1, SDSL, C1R, TNFAIP6, CXCR6, ACSBG1, ESYT3, NFAT5, SMTNL2, CCL13, SNTB1, NNMT, BPI, TLR2, HACD1, FST, RBM28, IL13RA2, GCDH, ELL3, DZIP1, OTUD1, BIRC3, STEAP4, IL2, TIMP1, CD274, S100P, CD209, IL18BP, CPT1C, EIF4A1, IL33, GK2, PPRC1, PWP1, SOCS3, BCL2A1, CLIC2, FMO2, APBB1IP, SYNDIG1, GMFG, CAST, CCPG1, MAPRE3, ARG2, SDF2L1, CXCL16, HPGD, FILIP1L, DRAM2, EPS8L1, HPDL, GCA, UGP2, SLITRK4, SLC25A27, HNRNPAB, FGL2, CD300C, NR2C2AP, PDXK, ZFAND6, PLSCR1, SELENOM, TMEM59, C3, CALML5, TP73, CEBPD, GOLIM4, CTRL, AVIL, CYTH4, SAT2, PTPN13, CAPNS2, RGS1, PTPRG, UGDH, CD53, CHORDC1, ABLIM1, RHPN2, ABTB1, SYTL3, CCL19, CKAP4, HDC, MS4A2, SLC1A1, CD180, LMAN1, AARS1, HLA-DOB, CCL2, TMPRSS11F, FBL, RUSC1, TUFT1, MEGF9, RRBP1, TMEM165, FYCO1, POLR1C, SLC43A2, GK, PHEX, TCN1, SPSB3, TMEM138, DSG1, SYNGR2, MRTO4, CCL4, APP, SERPINA3, AIF1L, OCLN, CAD, ALOXE3, VAV1, DMKN, TNFSF9, FMN1, CA6, FCGR3A, AIF1, CCDC78, LTBR, EMC8, ODAD2, NOC4L, HLA-DQB1, IL20RA, NDUFAF2, PTPN14, SLC25A5, LCK, DSP, LMO2, PRMT1, TNK1, WDR77, CD14, BATF3, RPGRIP1, ATP1A1, DAAM1, LMO7, MS4A7, GLIPR2, HAPLN3, TTC27, EXPH5, CALCOCO1, PDIA6, DDX47, GLTP, OSCAR, PPL, NAPRT, CGN, VCAN, SACS, BAK1, IFNGR2, TGM1, UTP4, KLHL24, IL17F, CTSC, RTEL1, SMPD3, ABCF2, ANKRD35, ADAMTS5, NANS, SESN1, TNFRSF1A, ZNF704, SPINK5, ATP6V1C2, IL6, FKBP11, SLC35G2, WDR3, ASPRV1, ENTPD3, ALCAM, RHBG, CD48, CHI3L1, ACSS1, CAT, ATP7A, GPR65, DOK2, DRAM1, TIFAB, METTL1, YPEL2, CDA, LILRB2, RAB3IL1, CMKLR2, LAMA1, ALDH18A1, AGBL3, LSM6, PTPN21, BNIPL, LYN, RRP7A, FGF10, SERPINB7, GPT, CBR3, CLEC7A, NMB, CALR, KRT13, CCL3, TACC2, TFPI2, G3BP1, CCL8, MBOAT2, LAMA3, CYLD, ICOS, DPPA2, TNFSF12-TNFSF13, LTBP1, CD28, PNMA1, CBX5, LETM1, MSN, PILRA, BCAT1, GAN, CA13, VSIG10, CADM1, ABCA8, NPL, CFP, PCMTD1, MANF, GLIPR1, PHLDA1, LRRC25, CASP4, GIMAP4, SNX8, PSMB10, OXR1, CDKN1B, OSMR, LY6G6C, ZNF750, RNF208, MATK, BLMH, CYCS, ABHD12B, GIMAP5, CDKL5, IDE, RANGRF, CST7, SELE, PRAF2, SLC25A28, SULT1A1, UTRN, SLC26A4, PTGES, SLITRK6, URB1, CCR5, HSD11B1, ADORA2B, MXI1, STAT3, RB1CC1, CARD11, KLC3, BAIAP2, BATF, APCDD1, OSBPL1A, ITGB2, UPP1, RORA, AGPAT4, TPM3, SEC61B, NLRP3, MTHFD2, SERPINB4, DEPTOR, GATA3, CHMP4C, APBB3, APRT
Column: supp_g3.114.013003_FileS2.xls-DEGs_AvsN24h-Unnamed_6
Caption: Supporting Information

Genes (367): NFKBID, URB1, PCP4L1, POLR1C, SLC35G2, SLC25A27, GCDH, MRTO4, EPS8L1, CXCL1, BCL3, BLMH, TPM3, PDGFC, EXPH5, CD180, ICOS, ST6GALNAC4, XBP1, BATF, TFPI2, MGAT2, CD53, PLA2G12A, APBB1IP, CCL19, SERPINA5, ZNF395, PDIA6, KIAA1671, TMEM165, GRIA4, SELE, NPL, SULT1A1, MEGF9, CARD11, BNIPL, SPPL2C, SOCS3, GATA3, CALML5, MS4A2, FAM135A, BCAT1, BATF3, NNMT, MRC1, MATK, BPI, ID4, PPRC1, AHNAK2, MANF, DDX47, SESN1, DENND2D, HNRNPAB, LTBR, PLSCR1, UTRN, UPP1, ASAH2, CCL15, DSG1, CCL3L3, C3, LUC7L3, FMN1, P3H2, RHPN2, MFAP3L, PALM2AKAP2, CXCL6, APRT, AVIL, CYTH4, NECAB3, YPEL4, DPH5, KIFC3, CKAP4, MBOAT2, ITGB2, VSIG10, CPT1C, ATP6V1C2, CHMP4C, YPEL3, FGL2, TMEM59, PILRA, RRBP1, TESPA1, ATP7A, MS4A7, DEPTOR, CD274, DOK2, SLITRK6, PGC, NMB, HLA-DMA, MRPL51, DIMT1, GIMAP4, ELL3, PCMTD1, SLC25A28, APCDD1, RORA, ZNF750, BAIAP2, IL6, WDR77, EMILIN1, SERPINB7, RAB5IF, ARG2, CD74, TGM1, IL13RA2, OCLN, PTX3, GCA, NRTN, CDKN1B, LSM6, PWP1, CBR3, RGS4, SLAMF6, CYLD, KPRP, IL40, CHI3L1, RUSC1, CFP, BEX1, NDUFAF2, ZNF704, CA6, LRRC59, FBXO25, SYTL3, CD300C, C1RL, CD33, STAT3, UGP2, SDSL, PDXK, CASP12, PNMA1, FMO2, ATP5MG, HLA-DQA1, CAST, STEAP4, HPGD, GCOM1, MCEMP1, LAMA3, PPL, KLHL24, GLI3, SDF2, HLA-DOA, CDKL5, TMPRSS11F, HSPA5, ADAMTS4, PIK3IP1, CBX5, VCAN, ADGRV1, SMPD3, DZIP1, TNFAIP6, NAPRT, HCLS1, GK, DDAH1, KLC3, RORC, CD48, GAN, CXCL16, PHEX, SLC71A2, DSP, KRT77, ESYT3, FKBP11, CD28, EMC8, LMAN1, CCDC78, ALCAM, THEMIS2, ADORA2B, SCEL, IL2, LETM1, SEC61B, GLIPR1, FCGR2B, SNX8, TP73, GLTP, CD46, ABLIM3, SACS, CMKLR2, CA13, SLC26A4, MTURN, MSN, RGS1, ZFAND6, AGBL3, CALR, WDR3, CD209, ADAMTS5, SLC46A3, IL17F, MAPRE3, NMT2, FAM13A, PTPN14, CTRL, POF1B, LCK, BAK1, AOX1, CAMSAP3, DRAM1, FCGR3A, MOSPD2, PSMB10, AIF1L, ENTPD3, NANS, GMFG, TNK1, TCIRG1, SELPLG, LMO2, GLIPR2, APBB3, HLA-DOB, GOLIM4, PRSS57, MTHFD2, PTPRZ1, CLEC7A, RB1CC1, TGFBR2, HACD1, CXCR6, HSD11B1, TCN1, CTNNBIP1, SLC1A1, FGF10, RBM28, TACC2, IL33, BHLHE40, ASPRV1, DRAM2, ABTB1, EVA1A, CHORDC1, SMTNL2, METTL1, ADAMTS1, LTBP1, CYP39A1, SYNDIG1, CALCOCO1, CGN, GOLM1, PHLDA1, G3BP1, PPAT, RHBG, FXYD5, BYSL, PPA1, OXR1, HM13, CYFIP2, IL20RA, FBL, NFAT5, TIGAR, FLG2, PRAF2, ATP2B3, BOC, OSBPL1A, NR2C2AP, KRT15, LRRC25, TIMP1, OSMR, ABHD12B, PHYHIP, ANKH, ANKRD35, NOC4L, VAV1, ZNF740, HPDL, PPARA, SLC43A2, FST, RNF208, APP, HDC, RWDD4, IL37, ABCF2, AUTS2, SDF2L1, CAT, PARD3, SAT2, NLRP12, ALOXE3, FYCO1, IFNGR2, OTUD1, FAXDC2, SGMS1, ZNF532, CBX7, HAPLN3, NEK6, TMEM138, FAM3D, CCDC181, TNFSF12-TNFSF13, CAD, PPP1R14B, WDFY4, TLR2, CAPNS2, GK2, NET1, LY6G6C, MYRFL, S100P, PRMT1, ALDH18A1, IRF4, PSD3, CDA, RRP7A, NAP1L2, A2ML1, PITPNM3, POLR1B, SPINK5, TIMM8A
Column: supp_g3.114.013003_FileS2.xls-DEGs_AvsN24h-Unnamed_33
Caption: Supporting Information

Genes (5): ZFAT, CCL8, DBX1, CCL2, GFI1
Column: 1787.pdf-2-Cfa

Genes (34): DSP, TNFSF13B, IL18BP, OCLN, ASPRV1, FCGR2B, IL13RA2, PPL, PPARA, SCEL, CXCR6, SOCS3, TNFSF9, CLEC7A, ASAH2, IL33, TGM1, ADORA2B, ALOXE3, OSMR, TNFAIP6, FLG2, SPINK5, CGN, BCL3, DMKN, KPRP, CHI3L1, MRC1, DSG1, GATA3, CALML5, SGMS1, FCGR3A
Column: 1787.pdf-5-CCL8

Genes (27): DMKN, DSP, OSMR, ADORA2B, GATA3, CALML5, KPRP, ASAH2, OCLN, ALOXE3, CXCR6, SOCS3, ASPRV1, TNFAIP6, CLEC7A, TNFSF13B, TGM1, PPL, DSG1, SPINK5, FCGR3A, CGN, IL33, CHI3L1, IL13RA2, IL18BP, TNFSF9
Column: 1787.pdf-5-CCL8_1

Genes (17): ALOXE3, DMKN, SPINK5, CCL8, PPARA, FLG2, TGM1, OCLN, CLEC7A, DSG1, SOCS3, IL13RA2, IL33, FCGR3A, DSP, KPRP, IL18BP
Column: 1787.pdf-6-Unnamed_1

Paper: PMC4199687
